Paper: PMC7577409
Gene lists read by software from the paper's tables and supplementary files (Rummagene). Names were converted to human gene symbols, whatever the organism studied; row order is not kept.

Column: v1.xml-Table_2-Gene
Genes (17): CD14 VDR IFNA5 RIGI IRF7 IL4R NOS2 EIF2AK2 IL33R IL13 ADAM33 MX1 CDHR3 JAK2 IFIH1 TNF STAT4
